Paper: PMC11992065
Gene lists read by software from the paper's tables and supplementary files (Rummagene). Names were converted to human gene symbols, whatever the organism studied; row order is not kept.

Column: 41598_2025_96576_MOESM2_ESM.xlsx-gene-AIFM1
Genes (293): CAV1, CCDC47, ERLIN1, RNF186, ASNS, PDIA2, EXTL2, SELENOS, MBTPS2, TRAF2, FGF21, HSPA1A, ERN2, PIGBOS1, ATF4, ALOX15, UBE4B, TMED2, PMAIP1, CLU, BCL2L11, RNF103, PRKN, EIF2B5, STUB1, TMEM67, EDEM3, HSP90B1, JKAMP, NPLOC4, UBE2K, ATP2A3, SEC16A, PTPN2, TPP1, SELENOK, MAN1A1, AQP11, EP300, PDX1, SULT1A3, ANKS4B, TMEM33, UBE2G2, BBC3, BCL2, ADD1, MAN1B1, LMNA, OS9, GOSR2, DNAJC18, TRIM13, RNF175, FKBP14, SYVN1, EEF2, ERP29, DNAJC3, CUL7, LRRK2, RNF139, NFE2L2, UBAC2, UBE2J2, DNAJB11, ABCA7, CREB3L4, UBXN4, HSPA5, UFL1, UMOD, DNAJC10, SEL1L2, DNAJB9, SRPRB, CTDSP2, ANKZF1, ATF6, FLOT1, CCL2, KDELR3, DERL3, SESN2, POMT2, CASP4, TATDN2, TMTC3, UFC1, NUPR1, UFM1, ATP2A2, UFD1, RHBDD2, ERO1A, USP25, TRIB3, ERLEC1, NR1H2, PML, FBXO44, SEC61B, PDIA6, PPP2CB, TMEM259, AGR2, FOXRED2, SVIP, OPA1, GRINA, ERP44, SRPX, BAG6, CALR, CXCL8, RASGRF1, ATF3, APAF1, TNFRSF10B, CCND1, RNF121, JUN, FBXO6, EIF2AK3, NRBF2, ARFGAP1, PPP1R15B, ATP6V0D1, SSR1, MBTPS1, PPP2R5B, TOR1A, TMEM117, TBL2, TARDBP, ATG10, HYOU1, FICD, UBXN6, RNF183, CEBPB, TP53, UBE2J1, BAK1, VCP, CERT1, RCN3, LPCAT3, RACK1, TMUB2, UBE4A, CREB3L1, BHLHA15, ERLIN2, PSMC6, SERP2, CREB3, EIF4G1, SERINC3, SERP1, YOD1, PARP16, TSPYL2, UBQLN1, EXTL1, MYDGF, YIF1A, CDK5RAP3, EIF2AK4, HERPUD1, GORASP2, SIRT1, SRPRA, ATXN3, EDEM1, TMUB1, TLN1, UBQLN2, ACADVL, ITPR1, AMFR, BCL2L1, RNF185, TMCO1, DAB2IP, ERN1, TMX1, NHLRC1, GFPT1, RNF5, DDX3X, CREB3L2, ERMP1, MARCHF6, MANF, CLGN, USP13, SHC1, VAPB, PLA2G4B, BFAR, PDIA5, CALR3, DNAJB14, CTH, DDIT3, UGGT1, PPP1R15A, DERL2, SULT1A4, TRIM25, DNAJB12, MAGEA3, SEL1L, SEC31A, GET3, ZBTB17, USP19, AUP1, WIPI1, NCCRP1, GSK3B, PDIA3, UGGT2, DERL1, EDEM2, CREB3L3, CXXC1, TTC23L, BAX, MAP3K5, EIF2S1, SGTA, PTPN1, FBXO2, STT3B, SGTB, NIBAN1, SCAMP5, PDIA4, ATP2A1, KLHDC3, PREB, HM13, HDGF, CANX, BRSK2, DDX11, BOK, FAF2, ERP27, EXTL3, CHAC1, ECPAS, PIK3R1, FCGR2B, PIK3R2, TMEM129, XBP1, NCK2, DCTN1, NCK1, GET4, TMTC4, UBXN8, IGFBP1, WFS1, FBXO17, THBS4, CREBRF, RASGRF2, P4HB, DNAJB2, ALOX5, TXNDC12, PARK7, RNFT1, COPS5, NR1H3, BCAP31, DDRGK1, UBA5, THBS1, CFTR, GSK3A, RHBDD1, FBXO27, HERPUD2, SDF2L1, ATF6B, USP14, TMBIM6, UBXN1
